Source: Rummagene, which extracts columns of genes from supplementary tables. Genes are given as human symbols even where the study used another organism, and not in the table's order.

Genes (53): RNF125, SRL, ADCY3, KRABD2, EFR3B, ZNF74, LLGL1, CES2, KLHL30, ADRA2A, MRPL10, TMIGD2, DNASE1, GALNT6, PDSS2, TMT1A, C1orf210, FCF1, UQCC3, RABL2A, GATA1, TERF1, PIM1, BMP3, MAN1C1, DBF4, SMIM11, HAUS2, CSF2RA, AHR, SUPT7L, SLC35E3, ANKRD22, RABL3, C15orf40, EMC1, NSUN4, FADS2, STX1A, RBM47, SLC31A1, DIPK2B, PRUNE2, PNPLA3, HLCS, LIMD1, SIGLEC16, DOP1B, FMN1, RBP1, GLB1L, PPID, UBIAD1
Column: mmc4.xlsx-Table_S7-Unnamed_2
Caption: (p < 5.0×10−5) with methylation at 48 DMCs, which corresponded to 883 SNP-DEG-DMC combinations (**Table S7**)  Table S7. Common QTLs across DEGs, DMCs, and DMPs, Related to Figure 3C

Paper: PMC6997862
